Paper: PMC2967772
Gene lists read by software from the paper's tables and supplementary files (Rummagene). Names were converted to human gene symbols, whatever the organism studied; row order is not kept.

Column: v1.xml-Table_2-Gene_region
Genes (18): BLM, BRCA1, BRCA2, ERCC3, ERCC5, ERCC6, LIG1, LIG4, MRE11, NBN, PRKDC, RAD50, RAD51, RAD54L, WRN, XRCC2, XRCC3, XRCC4
